Gene lists read by software from the paper's tables and supplementary files (Rummagene). Names were converted to human gene symbols, whatever the organism studied; row order is not kept.

Genes (45): IRF7, IFIT5, IFIT2, TRIM22, DDX60, IFIT3, STAT1, IFI44, IFIH1, SERPING1, OAS2, SCO2, PARP12, IFI27, RIGI, TNFSF10, HERC5, GBP1, RTP4, TOR1B, PLSCR1, MX2, IFIT1, IFITM3, MX1, LAP3, TNFAIP6, LAMP3, SIGLEC1, EIF2AK2, IFI44L, IFI6, ZCCHC2, OAS1, HERC6, OASL, OAS3, LY6E, XAF1, APOL6, ZBP1, RSAD2, ISG15, UBE2L6, IFI35
Column: v1.xml-Table_1-The_principal_viral_response_factor

Genes (48): SAMD9, HERC6, SERPING1, TNFSF10, TNFAIP6, IFI35, IFIH1, ZCCHC2, IFI44, IFI44L, IFITM3, OAS1, IFI6, ZBP1, MT2A, PLSCR1, IFIT5, LAP3, SIGLEC1, PARP12, IFIT3, MX2, OAS3, DDX60, TIMM10, TDRD7, MX1, ETV7, RIGI, LAMP3, HERC5, IFI27, LY6E, ISG15, IRF7, OAS2, GBP1, RTP4, IFIT2, IFIT1, RSAD2, DHX58, EIF2AK2, OASL, SCO2, TRIM22, TOR1B, XAF1
Column: v1.xml-Table_1-The_secondary_viral_response_factor

Genes (48): IFT56, RABGAP1L, EIF4G3, TRIB2, HESX1, UBA7, TFEC, DNAJC15, SLC25A28, RUBCN, PHLPP1, CD69, KLF5, SEC24D, SRGAP2, TMEM62, CD163, MAP2K6, ABTB2, P2RY14, CCL8, HSPA1B, FAR2, CCL2, STBD1, TMEM255A, SLC27A3, GORASP1, ATF3, RIN2, PHACTR2, LGALS8, C5, CH25H, CXCL10, NOD1, RASGRP3, SGK1, TCF4, LAMP3, SCARB2, IDO1, DISC1, ZFYVE26, SOCS1, SLFN12, KIAA0319L, MIA3
Column: v1.xml-Table_1-The_gender_factor

Genes (49): IFI27, TRIB2, TMEM62, TFEC, TRAFD1, CXCL10, RASGRP3, CCL2, EIF4G3, CD101, GNLY, DSP, TMEM255A, ERAP2, ABTB2, RIGI, FAR2, SGK1, FANCA, CCL8, ATF3, PHLPP1, COL9A3, KIAA0319L, SRGAP2, LAMP3, SCARB2, EXOSC9, ISG20, TRIM5, TSPAN2, MANSC1, HESX1, C5, IDO1, APOL6, CEACAM1, SOCS1, IFT56, SSB, APOL1, SEC24D, SERPINB9, KLF5, RIF1, IFIH1, ABCG1, SLFN12, DHX58
Column: v1.xml-Table_1-Unnamed_3

Genes (44): LILRA3, HLA-DQB1, ACTA2, PYROXD1, HBZ, MAD1L1, TGM3, USP9Y, AMFR, KATNBL1, PRKX, CFD, WLS, GATA2, KRT1, RUNDC3A, EIF1AX, RPS4Y1, LAIR2, CPA3, SPATA20, GSTM3, ACP5, PRSS21, UTY, ERAP2, ADGRE2, HDC, KANK1, CLEC5A, S100A12, KDM5D, TMEM176B, EIF5A, DDX3Y, NCAPG2, GSTM4, EIF1AY, OAS1, RNASE6, MAP3K7CL, MAK, TMEM176A, AKAP12
Column: v1.xml-Table_1-Unnamed_4

Genes (44): C4BPA, FOLR3, IL18RAP, NECTIN2, USP9Y, RNASE2, DDX3Y, ERAP1, FCGR2B, UTY, EIF1AY, CR2, DEFA4, FCER2, LILRA3, PF4V1, VNN1, BTNL8, CD9, HLA-DQB1, RNASE3, LTF, KDM5D, HBG2, RPS4Y1, CYBRD1, TPP2, UBA6, ADAM17, HBZ, TMEM158, PI3, AZU1, LEPROT, CHI3L2, CLC, PLVAP, KANK1, TMEM176A, CYP26B1, IFIT1, HMBOX1, COL9A3, TCL1A
Column: v1.xml-Table_1-Unnamed_5

Paper: PMC3659825
